Gene lists read by software from the paper's tables and supplementary files (Rummagene). Names were converted to human gene symbols, whatever the organism studied; row order is not kept.

Genes (2000): A2M, AADAC, ABCA6, ABCA8, ABCA9, ABCC3, ABCF2, ABCG2, ABHD6, ABI3BP, ABLIM3, ACACB, ACADL, ACE, ACE2, ACKR2, ACKR4, ACKR5, ACMSD, ACSBG1, ACSL4, ACSL5, ACSS3, ACTC1, ACTN2, ACVRL1, ADAM12, ADAM20, ADAM28, ADAM29, ADAM33, ADAMTS1, ADAMTS15, ADAMTS16, ADAMTS17, ADAMTS8, ADAMTSL3, ADAMTSL4, ADARB1, ADCY4, ADGRB3, ADGRE1, ADGRG2, ADGRL2, ADGRL3, ADGRL4, ADH1B, ADHFE1, ADIRF, ADM5, ADORA2B, ADRA1A, ADRA2C, ADRB1, ADRB2, ADTRP, AFAP1L1, AFF3, AGER, AGPAT4, AGR2, AGRN, AGTPBP1, AGTR1, AHCY, AIM2, AK5, AKAP12, AKAP7, ALDH18A1, ALDH1A3, ALOX5, ALX1, AMELX, AMER2, AMOTL1, ANGPT1, ANGPT4, ANKLE1, ANKRD1, ANKRD22, ANKRD29, ANKRD33B, ANKRD34C, ANLN, ANO9, ANOS1, ANP32D, ANXA3, ANXA8, AOC1, AOC3, AOX1, AP1M2, AP1S3, APOA2, APOBR, APOL3, AQP11, AQP3, AQP4, AQP7, AQP9, AR, ARAP3, ARC, ARHGAP22, ARHGAP24, ARHGAP28, ARHGAP30, ARHGAP31, ARHGAP39, ARHGAP6, ARHGAP8, ARHGEF15, ARHGEF19, ARHGEF26, ARHGEF28, ARHGEF33, ARHGEF4, ARHGEF40, ARHGEF6, ARID3B, ARL11, ARSG, ART3, ART4, ASB15, ASB3, ASF1B, ASPA, ASPH, ASPRV1, ASS1, ATF7IP2, ATL2, ATP1A2, ATP1B1, ATP6V1C2, ATP8A2, ATPSCKMT, ATXN2L, AURKA, B3GALNT1, B3GNT3, B4GALNT3, BAALC, BAAT, BACH2, BAG3, BAIAP2L1, BASP1, BAZ2A, BBOX1, BCAR1, BCAS1, BCHE, BCL2L15, BCL6B, BEND6, BET1, BEX1, BEX2, BHMT, BICDL1, BICDL2, BIK, BIRC5, BLACAT1, BLMH, BMAL2, BMPR2, BPIFA3, BPIFC, BRDT, BRSK1, BSPRY, BTBD16, BTBD18, BTN1A1, BTN3A1, BTN3A2, BTN3A3, BTNL9, BZW2, C11orf21, C14orf132, C16orf54, C16orf78, C17orf100, C19orf84, C1QB, C1QTNF2, C1QTNF7, C1orf105, C1orf115, C1orf162, C1orf210, C1orf226, C1orf53, C2CD4A, C3orf70, C3orf80, C5AR1, C6orf141, C7, C8B, C8orf58, C8orf82, C8orf88, C9orf43, CA13, CA2, CA3, CA4, CA7, CA9, CAB39L, CABP4, CACNA1B, CACNA1C, CACNA1F, CADM3, CADPS2, CALB1, CALCRL, CALHM5, CALY, CAMK2A, CAMK2N1, CAMKV, CAPN12, CAPN5, CAPN8, CARD16, CARNMT1, CASP1, CASP12, CASP5, CASS4, CASZ1, CAT, CATSPERG, CAV1, CAV2, CAV3, CAVIN1, CAVIN2, CBFA2T3, CBR3, CCBE1, CCDC102B, CCDC141, CCDC169, CCDC187, CCDC68, CCDC69, CCDC8, CCDC85A, CCL13, CCL19, CCL20, CCL22, CCM2, CCM2L, CCN1, CCN2, CCN3, CCN5, CCNF, CCNJL, CCNO, CCRL2, CCSER1, CCT2, CCT3, CD101, CD160, CD19, CD1A, CD200, CD24, CD244, CD247, CD300LG, CD34, CD36, CD40LG, CD52, CD5L, CD69, CD82, CD93, CDC20, CDC25C, CDC42EP2, CDC42EP5, CDCA3, CDCA7, CDH1, CDH13, CDH15, CDH19, CDH3, CDH5, CDH6, CDK1, CDK2AP2, CDK5, CDKN1C, CDO1, CDT1, CDX1, CEACAM1, CEACAM5, CEACAM6, CEACAM7, CELF5, CENPA, CENPF, CENPM, CENPS, CEP126, CEP15, CEP19, CEP55, CFAP119, CFAP251, CFD, CFHR4, CFL2, CHAC2, CHLSN, CHML, CHMP4C, CHN1, CHRDL1, CHRNA4, CIB1, CIT, CKAP2, CKAP2L, CLC, CLDN11, CLDN12, CLDN14, CLDN17, CLDN18, CLDN3, CLDN4, CLDN5, CLDN8, CLEC14A, CLEC1A, CLEC1B, CLEC4G, CLEC4M, CLIC3, CLIC4, CLIC5, CLIC6, CLTRN, CMKLR1, CMTM2, CNFN, CNGA1, CNIH4, CNKSR2, CNKSR3, CNRIP1, CNTLN, CNTN4, CNTNAP2, COL10A1, COL12A1, COL13A1, COL21A1, COL24A1, COL28A1, COL3A1, COL4A3, COL4A5, COL4A6, COL5A3, COL6A6, COL9A2, COQ10A, CORO2B, CORO6, COX4I2, COX6C, COX7A1, COX7B2, COXFA4L3, CP, CPB2, CPED1, CPNE4, CPNE5, CPNE6, CPVL, CR2, CREB5, CRELD2, CRH, CRIM1, CRISPLD1, CRTAM, CRYAB, CRYBA1, CSF3, CSPG4, CSRP1, CSRP2, CST1, CST2, CST4, CSTL1, CTHRC1, CTSE, CTSW, CX3CR1, CXADR, CXCL12, CXCL13, CXCL14, CXCL17, CXCR2, CXCR5, CXXC4, CYB5R2, CYBRD1, CYC1, CYGB, CYP1B1, CYP24A1, CYP27C1, CYP2B6, CYP2J2, CYP3A5, CYP3A7-CYP3A51P, CYP4F11, CYP8B1, CYRIA, CYS1, CYYR1, DACH1, DACT3, DAPK2, DCAF12L2, DCAF13, DCC, DCHS1, DCN, DCSTAMP, DDO, DDR1, DECR2, DENND10, DENND2A, DEPDC1B, DEPTOR, DHRS13, DHTKD1, DIAPH2, DIPK2B, DISP1, DKK2, DKK3, DLC1, DLL4, DLX4, DMAC1, DMRT2, DNAAF9, DNAH1, DNAH14, DNAH17, DNAH2, DNAH5, DNAJB4, DNAJB5, DNAJB9, DNAJC12, DNASE1L3, DNLZ, DNPH1, DOCK11, DOCK4, DOK6, DOK7, DPEP2, DPP10, DPP3, DPP4, DPP6, DPT, DPY19L1, DRAXIN, DRD3, DSC2, DSCAM, DSCC1, DSG2, DSG4, DSP, DST, DTX2, DUOX1, E2F1, E2F3, E4F1, EBF1, EBF2, ECEL1, ECRG4, ECSCR, ECT2, EDDM13, EDIL3, EDNRB, EFCC1, EFNA3, EFNA4, EFNA5, EFNB2, EGFL6, EGFL7, EHD3, EHF, ELAPOR1, ELAPOR2, ELAVL4, ELF3, ELFN2, EMB, EMCN, EML1, EMP2, ENC1, ENDOG, ENG, ENHO, ENO1, ENPEP, ENPP5, ENTHD1, ENTPD3, ENTREP1, EPAS1, EPB41L2, EPB41L3, EPB41L4B, EPB42, EPC1, EPCAM, EPHA1, EPHB2, EPHX4, EPN1, EPN3, EPPK1, EPS8, ERBB2, ERBB3, ERG, ERICH4, ERO1A, ERRFI1, ESAM, ESCO2, ESR2, ESRP1, ETS1, EVX1, EXO1, EYA4, EZH1, F2RL1, FA2H, FAAH, FABP4, FAM107A, FAM111B, FAM124B, FAM13C, FAM162B, FAM167A, FAM171A1, FAM229A, FAM241B, FAM43A, FAM53A, FAM53B, FANCC, FANK1, FAT3, FAXC, FBLL1, FBLN1, FBLN5, FBXL7, FBXO16, FBXO40, FBXO41, FCGR1A, FCGR3B, FCN3, FCRL2, FCRL5, FDCSP, FERMT1, FERMT2, FEZ1, FGD5, FGF2, FGF9, FGFBP1, FGFBP2, FGFR4, FGL1, FGR, FHL1, FHL2, FHL5, FIBIN, FIGN, FKBP1B, FLACC1, FLI1, FLT3LG, FLT4, FMNL3, FMO2, FMO3, FMO5, FNTB, FOLR3, FOXA1, FOXD1, FOXF1, FOXF2, FOXG1, FOXJ1, FPR1, FPR2, FRAS1, FRK, FRMD3, FRY, FSCN2, FSTL4, FUT1, FUT2, FUT3, FUT8, FXYD1, FXYD6, FYB2, FYN, FZD4, FZD7, G0S2, G6PC2, GAB1, GAB4, GABRB2, GABRG3, GAL3ST1, GALNT13, GALNT16, GALNT7, GARIN3, GARIN4, GAS1, GAS2, GAS6, GATA2, GATA3, GATA5, GATA6, GBP1, GBP4, GCG, GCK, GCNT3, GCSAML, GDF10, GDF15, GEMIN7, GFAP, GFOD1, GFPT1, GFRA1, GFRA3, GGCT, GGT5, GHR, GIMAP1, GIMAP4, GIMAP5, GIMAP6, GIMAP7, GIMAP8, GJA4, GJB2, GJC1, GJC2, GJD3, GLDN, GLIPR2, GMCL1, GMFG, GMNN, GMPPA, GNG11, GNG13, GNGT1, GNGT2, GNLY, GNRH1, GOLGA7B, GOLM1, GP2, GPA33, GPBAR1, GPC3, GPER1, GPIHBP1, GPM6A, GPR146, GPR15LG, GPR160, GPR162, GPR39, GPR4, GPR84, GPRASP1, GPRC5D, GPRIN2, GPT2, GPX3, GRAMD2B, GREB1, GRHL1, GRHL2, GRIA1, GRK5, GRM3, GRM5, GRM8, GSDMC, GSTM5, GTF2H4, GUCY1A2, GUCY1B1, GUCY2D, GYG2, GYPC, GYPE, GYS2, GZMA, GZMB, GZMH, H1-6, H2AC15, H2AC16, H2AC25, H2AP, H2BC13, H3C11, H3C2, HABP2, HAO1, HARBI1, HBA2, HBB, HBEGF, HBG2, HCAR3, HCN3, HDHD3, HECW2, HEG1, HELLS, HEMGN, HEY1, HEY2, HGF, HGH1, HHEX, HHIP, HHIPL2, HIF3A, HIGD1B, HK3, HLA-E, HLF, HLX, HMBOX1, HMGA1, HMGB3, HMGCLL1, HMMR, HOOK1, HOXA11, HOXA13, HOXA2, HOXA3, HOXA4, HOXA5, HOXC10, HOXC9, HOXD1, HPGD, HPS3, HS6ST2, HSD11B1, HSD17B2, HSPA12B, HSPA1B, HSPA2, HSPB1, HSPB2, HSPB6, HSPB7, HSPE1, HTR1F, HTR3C, HYAL1, HYAL2, HYAL4, HYOU1, ICA1, ICAM2, ID1, ID2, ID3, ID4, IDH1, IDH2, IER3, IFFO1, IFIT3, IFNA6, IFNL1, IFNL2, IFT122, IGFN1, IGH, IGK, IGSF10, IGSF9, IL11, IL15, IL16, IL18BP, IL18R1, IL18RAP, IL19, IL22RA1, IL22RA2, IL25, IL26, IL2RA, IL33, IL33R, IL36A, IL36G, IL3RA, IL5, IL6, IL7R, INAVA, INCENP, INHBB, INKA1, INMT, INSC, INSM2, INSYN2A, IQCN, IQGAP3, IRAK1, IRAK3, IRF6, ITGA1, ITGA6, ITGA8, ITGAL, ITIH5, ITIH6, ITM2A, ITPRIP, IYD, JAG1, JAK2, JAM2, JAM3, JAML, JCAD, JPT2, KANK2, KANK3, KANK4, KAZN, KCNA2, KCNA5, KCNA7, KCNB1, KCNG1, KCNG4, KCNH3, KCNIP1, KCNJ11, KCNJ5, KCNK1, KCNK17, KCNK3, KCNK5, KCNN4, KCNQ3, KCNT2, KCTD12, KCTD15, KCTD16, KDELR2, KDR, KHDRBS2, KIAA0040, KIAA1614, KIF12, KIF18B, KIF21A, KIF22, KIF26B, KIR2DL2, KIR2DL3, KIR2DS2, KIR2DS5, KIR3DL1, KIR3DL3, KIR3DS1, KIRREL3, KL, KLF13, KLF15, KLF2, KLF4, KLF9, KLHL29, KLHL34, KLHL41, KLK8, KLRC3, KLRF1, KLRG1, KRABD1, KRT10, KRT15, KRT19, KRT20, KRT33A, KRT4, KRT40, KRT6A, KRT73, KRT8, KRT80, KRTAP4-1, KRTAP7-1, KRTCAP3, KSR2, L1TD1, L2HGDH, LACTB2, LAD1, LAGE3, LAMA3, LAMA4, LAMB1, LAMP3, LAPTM4B, LARGE2, LCN12, LCN2, LCNL1, LCT, LDB2, LDB3, LDHAL6A, LEAP2, LEFTY2, LEPR, LGALS3BP, LGI3, LGI4, LGR4, LGR5, LGSN, LHCGR, LHFPL6, LHX1, LIF, LIFR, LILRA2, LILRB1, LILRB2, LIMCH1, LIMK1, LIMS2, LIN7A, LIN9, LKAAEAR1, LMAN2, LMCD1, LMNB1, LMNB2, LMO2, LMO3, LMOD1, LMX1A, LOC728392, LPCAT1, LPL, LRATD2, LRIG3, LRP4, LRRC2, LRRC20, LRRC32, LRRC34, LRRC36, LRRC59, LRRC71, LRRC74B, LRRC8E, LRRK2, LRRN3, LSAMP, LTBP4, LTK, LY6G6C, LYPD1, LYPLA1, LYVE1, MACF1, MAD2L1, MAF, MAGEA10, MAGEA3, MAGEA8, MAGED1, MAL, MAL2, MALL, MAMDC2, MAOB, MAP10, MAP3K20, MAP3K9, MAP7, MAP7D2, MAPK11, MARCHF10, MARCO, MARVELD3, MASP1, MAST1, MATCAP2, MB, MCC, MCEMP1, MCM4, MCOLN2, MCOLN3, MDK, MED12L, MEDAG, MEGF10, MEIS1, MEIS2, MELTF, MEOX2, MEPE, MESP1, METTL21C, MEX3A, MFAP4, MGAM, MGST1, MKI67, MME, MMP1, MMP12, MMP20, MMP27, MMP7, MMP9, MMRN2, MNAT1, MND1, MNX1, MOB3B, MOCS1, MPDZ, MPO, MPZL2, MPZL3, MRPL13, MRPS33, MS4A14, MS4A7, MSANTD1, MSH4, MSI2, MSMB, MSR1, MSRB1, MSRB3, MT1M, MT4, MTCL3, MTMR8, MUC1, MUC17, MUC3A, MUC3B, MUC5B, MYADML2, MYCT1, MYH10, MYH11, MYL1, MYL9, MYLK, MYO15B, MYO16, MYOC, MYOZ1, MYRF, MYZAP, MZB1, N4BP2L1, NAPSA, NAT8, NAV3, NAXE, NBPF4, NCAM1, NCKAP5, NCR1, NDE1, NDEL1, NDRG2, NDRG4, NEBL, NECAB1, NECAB2, NECTIN1, NECTIN4, NEGR1, NEIL3, NEK2, NEK3, NELL1, NES, NET1, NEU4, NEXN, NFASC, NHERF2, NHP2, NHS, NHSL2, NICOL1, NID2, NIM1K, NIPSNAP1, NIPSNAP3B, NKAIN3, NKD1, NKG7, NKX6-1, NLRC4, NLRC5, NME1, NME7, NMU, NOS1AP, NOSTRIN, NOTCH4, NOVA2, NPAS1, NPFFR1, NPM3, NPNT, NPR1, NPR2, NPR3, NQO1, NR2E1, NR2F2, NR5A2, NRG1, NRG3, NRG4, NRIP3, NRN1, NRROS, NRSN2, NSF, NT5E, NT5M, NTNG1, NTNG2, NTRK2, NTRK3, NUDCD1, NUDT6, NUF2, NUP62CL, NXF3, NXPH3, OCEL1, OCIAD2, ODAM, OGDH, OGN, OLFML1, OLFML2A, OLFML3, OLR1, ONECUT2, OPRD1, OPRM1, OR10A4, OR2C1, OR51I2, OR5P2, OR5P3, OR7A17, ORAI1, ORM1, OSMR, OTP, OTUD1, OTUD7A, OTULINL, P2RX1, P2RX6, P2RX7, P2RY1, P2RY14, P3H2, PABPC1L, PABPC1L2B, PABPC5, PAFAH1B3, PAGE5, PAICS, PAK1, PAK6, PALD1, PALM2AKAP2, PALMD, PAPOLB, PAPSS2, PAQR5, PARD3B, PARP11, PAX1, PAX5, PAX7, PBK, PCDH12, PCDH15, PCDH17, PCDH18, PCDH9, PCDHB11, PCDHB15, PCDHGA11, PCDHGA9, PCDHGB7, PCDHGC3, PCLAF, PCOLCE2, PCP4, PCP4L1, PCSK1N, PDCD1LG2, PDCL2, PDE10A, PDE1C, PDE3B, PDE5A, PDE6A, PDE6G, PDE8B, PDGFRA, PDIA4, PDIA6, PDK1, PDK4, PDPN, PDZD2, PDZRN3, PEAK1, PEAR1, PECAM1, PELO, PER1, PERM1, PERP, PEX7, PF4, PFKP, PGC, PGM2L1, PGR, PHACTR1, PHACTR2, PHKA1, PHLDA2, PHLDB2, PHPT1, PHYHD1, PHYHIP, PI15, PIEZO2, PIGW, PIK3IP1, PIK3R1, PIK3R5, PIK3R6, PILRA, PIMREG, PIP5K1B, PKDREJ, PKHD1, PKIA, PKIB, PKIG, PKM, PKNOX2, PLA2G4C, PLA2G5, PLAAT1, PLAC8, PLAGL1, PLCB4, PLCD3, PLCE1, PLCL2, PLCXD2, PLCXD3, PLEKHA8, PLEKHB1, PLEKHG7, PLEKHH2, PLEKHS1, PLLP, PLN, PLPP2, PLPP3, PLPPR2, PLSCR4, PMP22, PNKD, PNLIPRP2, PNPLA2, PNPLA6, PODXL, PON2, PON3, POPDC1, POTEM, POU2AF1, POU3F2, PPARGC1A, PPBP, PPFIA2, PPM1G, PPM1L, PPP1R14A, PPP1R16A, PPP1R16B, PPP1R1B, PPP1R3C, PPP2R2B, PRAME, PRDM6, PRDM9, PRDX4, PRELP, PRF1, PRG2, PRG4, PRICKLE2, PRIMA1, PRKCH, PRKD1, PRKG1, PRKN, PRLH, PRM2, PROK2, PROM2, PRPH, PRPH2, PRR15, PRR15L, PRR18, PRRG3, PRSS16, PRSS50, PRSS8, PRX, PSAT1, PTGDR, PTGDS, PTGER4, PTGES3L, PTGFR, PTH2R, PTK7, PTN, PTPN21, PTPN3, PTPN5, PTPRB, PTPRD, PTPRG, PTPRN, PTPRN2, PTPRZ1, PTTG1, PTX3, PUS7, PYCR1, PZP, QKI, QTMAN, RAB15, RAB25, RAB37, RAD9B, RADIL, RADX, RAI2, RALGPS2, RALYL, RAMP1, RAMP2, RAMP3, RANBP3L, RAP1GAP, RAPGEF3, RAPGEF4, RAPGEF5, RARRES2, RASA3, RASGEF1A, RASIP1, RASL12, RASSF2, RAVER2, RAX2, RBM47, RBMS2, RBMS3, RBP2, RBP4, RCAN2, RDH10, RDX, REEP1, REEP2, REM1, RERG, RGCC, RGS17, RGS3, RGS5, RGS6, RGS7BP, RGSL1, RHBG, RHEX, RHOJ, RIPOR1, RIPPLY3, RNASEH2A, RNF112, RNF125, RNF144B, RNF145, RNF152, RNF157, RNF182, RNFT2, ROBO4, ROR1, RPE65, RPL26L1, RPP40, RPRM, RRM2, RS1, RSPH4A, RSPO1, RSPO2, RSPO3, RSPO4, RTKN2, RTN1, RUNX1T1, RUSC2, RXFP1, RXRG, RYR2, S100A12, S100A14, S100A16, S100A8, S100B, S1PR1, S1PR5, SACK1A, SACK1B, SACK1H, SAG, SALL3, SAMD14, SAMD5, SART1, SASH1, SBK1, SBSPON, SCARA5, SCG5, SCGB1A1, SCN10A, SCN3B, SCN4B, SCN5A, SCN7A, SCN8A, SCRIB, SCTR, SCUBE1, SDC1, SDHAF3, SDHAF4, SEC14L1, SEC24D, SEC31B, SEC61G, SEL1L3, SELENOI, SELENOP, SELP, SEM1, SEMA3D, SEMA3F, SEMA3G, SEMA4B, SEMA5A, SEMA6A, SEMA6D, SEPTIN4, SERINC2, SERPINA10, SERPINB9, SERPIND1, SERPING1, SERTM1, SFRP4, SFTA2, SFTPC, SFXN4, SGCD, SGCG, SGIP1, SGPL1, SGPP2, SH2D1B, SH2D3C, SH3BP1, SH3D19, SHANK3, SHISA7, SHROOM4, SIGLEC11, SIGLEC16, SIPA1L3, SIRPA, SIRPB1, SIX1, SIX2, SIX4, SKIDA1, SLAIN1, SLAMF9, SLC10A1, SLC14A1, SLC15A1, SLC19A3, SLC22A24, SLC22A31, SLC22A9, SLC25A34, SLC25A47, SLC26A8, SLC26A9, SLC27A5, SLC29A4, SLC2A11, SLC2A13, SLC2A2, SLC2A6, SLC32A1, SLC33A2, SLC35A2, SLC35B1, SLC35D3, SLC35F2, SLC39A11, SLC39A4, SLC39A7, SLC39A8, SLC41A2, SLC44A4, SLC50A1, SLC51B, SLC52A2, SLC5A4, SLC5A9, SLC60A1, SLC67A1, SLC67A2, SLC6A16, SLC6A4, SLC7A10, SLC7A13, SLC7A5, SLC8A1, SLC9A9, SLCO2A1, SLCO5A1, SLFN13, SLIT2, SLIT3, SMAD6, SMAD7, SMAD9, SMG6, SMG9, SMIM31, SMKR1, SMPDL3B, SNAI2, SNRK, SNRPE, SNX31, SOBP, SOCS2, SOD3, SOHLH1, SORBS1, SORCS2, SORD, SOSTDC1, SOWAHA, SOX13, SOX4, SOX5, SOX7, SPAAR, SPACA6, SPAG8, SPARCL1, SPART, SPATA31G1, SPATA46, SPCS2, SPDEF, SPECC1, SPEF2, SPHKAP, SPINK1, SPINK5, SPINT1, SPINT2, SPOCK2, SPOCK3, SPP1, SPR, SPRY3, SPSB1, SPTBN1, SPTBN2, SPX, SRCIN1, SRD5A3, SRGAP1, SRL, SRPK1, SRPRB, SRPX, SSR4, SSTR1, ST14, ST3GAL4, ST6GALNAC1, ST6GALNAC3, ST6GALNAC5, STAP2, STARD13, STARD8, STARD9, STAT4, STAT5A, STC2, STEAP3, STK26, STK32A, STK39, STKLD1, STON1, STOX1, STX11, STXBP6, STYK1, SUGCT, SULF1, SULT1B1, SULT1C4, SUSD3, SUSD4, SUSD5, SVEP1, SVOPL, SYAP1, SYBU, SYCE3, SYCP2L, SYDE1, SYN2, SYN3, SYNE3, SYNE4, SYNM, SYNPO, SYNPO2, SYT1, SYT2, TACC1, TAGLN3, TAL1, TAS2R39, TBC1D1, TBC1D2B, TBC1D30, TBX2, TBX22, TBX3, TBX4, TBX5, TBXA2R, TBXAS1, TCEAL2, TCERG1L, TCF21, TCF4, TDRD12, TDRKH, TEAD4, TEK, TENT5C, TF, TFAP2A, TFAP2C, TFAP2D, TFCP2L1, TFF1, TG, TGFB1I1, TGFB2, TGFBR3, TGM2, TGM5, THAP8, THBD, THBS2, THOP1, THRB, THSD7A, THSD7B, TIE1, TIMP1, TIMP3, TKT, TKTL1, TLCD1, TLL1, TLNRD1, TM6SF1, TMC2, TMC4, TMC5, TMC8, TMED3, TMED9, TMEM100, TMEM117, TMEM121B, TMEM132B, TMEM141, TMEM156, TMEM165, TMEM174, TMEM177, TMEM178A, TMEM190, TMEM200C, TMEM204, TMEM229B, TMEM252, TMEM255B, TMEM273, TMEM35A, TMEM40, TMEM45B, TMEM47, TMEM54, TMEM63C, TMEM70, TMEM74, TMEM74B, TMEM92, TMIE, TMOD1, TMPRSS4, TMT1A, TMT1B, TMTC1, TNF, TNFRSF11B, TNFRSF13C, TNFRSF17, TNFRSF21, TNFSF10, TNFSF12, TNNC1, TNS1, TNS2, TOP1MT, TOP2A, TOX3, TPBG, TPD52, TPRA1, TPSD1, TPX2, TRAIP, TRAM1, TRARG1, TRHDE, TRIM10, TRIM2, TRIM59, TRIM68, TRIP13, TRO, TRPC1, TRPC3, TRPC4AP, TRPC6, TRPV2, TSACC, TSHZ3, TSPAN1, TSPAN18, TSPAN2, TSPAN32, TSPAN7, TSSK1B, TSTD1, TTC16, TTC28, TTC39A, TTC6, TTLL7, TTN, TTPAL, TUBB1, TULP1, TULP2, TXNDC17, TXNDC2, UAP1, UAP1L1, UBASH3B, UBE2D1, UBE2T, UBE2W, UBL4B, UGCG, UGDH, UGT2B4, UHRF1, ULK1, UNC5CL, UNC93A, UPK1B, UPK3B, UQCC2, UQCRQ, URB1, USHBP1, USP18, VARS1, VCAN, VEPH1, VGLL2, VGLL3, VIP, VIPR1, VNN2, VPS37D, VSIG4, VSIR, VSTM2L, VSTM4, VWCE, VWF, WARS1, WBP2NL, WDR17, WDR3, WFDC1, WFDC2, WFDC5, WHRN, WNT2B, WNT5A, WNT7B, WWC2, XAF1, XBP1, XPR1, XRCC4, YPEL4, ZBTB16, ZBTB18, ZBTB42, ZBTB48, ZBTB7C, ZBTB8B, ZC3H12B, ZC3H3, ZDHHC21, ZDHHC9, ZEB1, ZEB2, ZFP2, ZFP28, ZFP82, ZG16B, ZMAT5, ZNF217, ZNF239, ZNF331, ZNF366, ZNF385B, ZNF423, ZNF442, ZNF469, ZNF471, ZNF491, ZNF503, ZNF526, ZNF560, ZNF583, ZNF593, ZNF596, ZNF660, ZNF662, ZNF677, ZNF697, ZNF750, ZNF831, ZNF846, ZNF92, ZPLD1, ZSCAN1, ZWINT, ZYX
Column: 41598_2025_14307_MOESM3_ESM.csv--Supplementary_Table_S3_Differential_expression_analysis_results; 41598_2025_14307_MOESM3_ESM.csv--Unnamed_8

Paper: PMC12328809
